Paper: PMC13512304
Gene lists read by software from the paper's tables and supplementary files (Rummagene). Names were converted to human gene symbols, whatever the organism studied; row order is not kept.

Column: v1.xml-Table_1-Eraser
Genes (7): ALYREF, TARDBP, YBX2, YTHDC1, YTHDF1, YTHDF2, YTHDF3
